Gene lists read by software from the paper's tables and supplementary files (Rummagene). Names were converted to human gene symbols, whatever the organism studied; row order is not kept.

Genes (37): SMYD5, PRDM8, PRDM7, PRDM4, EZH2, SUV39H1, ZFPM2, PRDM5, SETD1B, EHMT2, SMYD3, PRDM14, PRDM13, SETDB2, PRDM15, ZNF408, MECOM, NSD2, PRDM12, SUV39H2, KMT5C, KMT2C, PRDM10, PRDM9, SETD1A, KMT5A, SETD2, SMYD2, NSD1, PRDM2, PRDM6, PRDM16, NSD3, SMYD4, ZFPM1, SETDB1, PRDM11
Column: ijms-26-06329.nxml-Table_1-Unnamed_0

Genes (41): SETD2, PRDM12, KMT2D, PRDM2, KMT2C, SETD1A, SETD7, PRDM7, PRDM11, PRDM16, ZBTB22, PRDM10, PRDM5, KMT2A, KMT2B, PRDM13, SETDB2, KMT5B, EZH2, KMT5A, PRDM6, PRDM14, SMYD2, KMT2E, SUV39H2, SMYD1, KMT5C, PRDM1, SUV39H1, SMYD3, PRDM8, ZFPM1, NSD1, ZFPM2, EHMT2, EZH1, EHMT1, SETDB1, ASH1L, PRDM9, MECOM
Column: ijms-26-06329.nxml-Table_1-Transcriptional_Alterations_in_SET_Domain_Lysine_Methyltransferases_in_Psoriasis

Genes (23): PAGR1, PAXIP1, LCORL, SUZ12, DPY30, KMT2B, EZH2, SETD1A, RBBP7, PHF1, KMT2D, WDR5, RBBP4, KMT2A, HCFC1, NCOA6, MEN1, WDR82, RBBP5, PHF19, EZH1, KMT2C, SETD1B
Column: ijms-26-06329.nxml-Table_2-MTase_Complex

Genes (23): SETD1A, PAXIP1, LCORL, SETD1B, EPOP, HCFC1, KMT2C, CXXC1, WDR82, KDM6A, EZH1, KMT2A, WDR5, SUZ12, RBBP7, EZH2, PAGR1, RBBP5, DPY30, JARID2, NCOA6, PHF19, LCOR
Column: ijms-26-06329.nxml-Table_2-Subtypes_of_Complex

Genes (10): CXXC1, MTF2, JARID2, KDM6A, EPOP, ASH2L, AEBP2, LCOR, HCFC1, EED
Column: ijms-26-06329.nxml-Table_2-Gene_ID

Genes (13): EEF2KMT, HEMK2, METTL21C, VCPKMT, METTL22, METTL13, EEF1AKMT4, ATPSCKMT, EEF1AKMT1, EEF1AKMT2, ETFBKMT, METTL21A, EEF1AKMT3
Column: ijms-26-06329.nxml-Table_3-Transcriptional_Alterations_in_7β-Strand_Lysine_Methyltransferases_in_Psoriasis

Genes (17): EEF1AKMT2, METTL21C, CAMKMT, EEF1AKMT3, ANTKMT, EEF2KMT, CSKMT, EEF1AKMT1, ECE2, ETFBKMT, METTL22, METTL13, DOT1L, METTL21A, ATPSCKMT, HEMK2, VCPKMT
Column: ijms-26-06329.nxml-Table_3-Unnamed_1

Genes (6): PRMT6, CARM1, PRMT8, PRMT3, PRMT9, PRMT2
Column: ijms-26-06329.nxml-Table_4-Types_of_PRMTs

Genes (7): PRMT6, PRMT7, PRMT2, PRMT9, PRMT5, PRMT1, CARM1
Column: ijms-26-06329.nxml-Table_4-Gene_ID

Genes (15): MECOM, SETD2, ZFPM2, SETDB2, EHMT1, PRDM8, NSD3, EHMT2, NSD2, PRDM2, PRDM6, PRDM10, SUV39H2, EZH2, NSD1
Column: ijms-26-06329.nxml-Table_5-Subfamily

Paper: PMC12249604
